Gene lists read by software from the paper's tables and supplementary files (Rummagene). Names were converted to human gene symbols, whatever the organism studied; row order is not kept.

Genes (5): ADAM10, ADAM17, APP, NFKB1, PSEN1
Column: cells-13-00058.nxml--Protein
Caption: as previously described [51]. The primary antibodies used are listed in the table below (**Table 2**)  Antibodies used in WB assaysAPPPSEN1BACE 1ADAM10ADAM17sAPPαNF-kB14-3-3β

Paper: PMC10778373
